Paper: PMC11894803 (part 2 of 2)
Gene lists read by software from the paper's tables and supplementary files (Rummagene). Names were converted to human gene symbols, whatever the organism studied; row order is not kept.

Column: ai_etal_supplementaltables_v10_bbaf093.xlsx-Supplemental_Table_B-Unnamed_13
Genes (401): THY1, CLDN6, TLR2, AK1, SERP1, STC1, SERPINA1, SAT1, NT5E, PRKCB, ABCC8, PCOLCE, MDH2, PAM, HSPA5, DTNA, RAB2A, CRYZ, ORC5, VAMP5, CD69, PDGFB, TPD52L1, TRAF2, WEE1, HSD11B2, VPS37B, DUT, ECM1, UQCRB, EPB41L2, FH, CSRP1, GPR65, DONSON, UMPS, ACADS, ACOT8, EPCAM, GCG, CSF1, LTB, ARHGEF9, HLA-DRB1, FUCA1, CYP2S1, DENND5A, SERPINB2, ADIPOR2, PERP, KLK8, TMEM140, HSP90B1, SKAP2, HADHA, TMEM97, POLR2K, PITPNC1, BGN, ARHGEF12, MYF6, KIF23, PUS1, NBN, NAMPT, KLRD1, DDC, CASP3, SIAH2, EIF2AK2, IL7R, TIAM1, TSHB, FERMT2, ATP6V1G1, CD44, CCR1, AUTS2, DUSP6, NLRC5, ANXA2, ERRFI1, SOX3, ME1, RHOT2, LTBP2, SLC1A4, CXCL12, RNF31, COL11A1, CRP, SLC26A2, PSMD7, PRKAG1, ARL4A, NRP1, RBPJ, TRIM25, TFDP2, ALDH3A1, CTNND1, HAS2, UPF3B, INCENP, WIZ, PDE4B, CUL5, C1S, CDCA8, HMGCL, IL12RB1, WAS, ALDH9A1, PRDX6, CFI, RIT1, PRSS23, XBP1, KLF6, SLC25A3, GEMIN4, NOS1, GINS1, MAPK13, ITGB5, SLC67A1, S100A10, LDHC, ABCA2, GNA15, ARRB1, PCNT, WWTR1, KRT8, CYP27A1, ABCC2, GCNT1, PLK4, GBE1, VAMP7, HSD17B6, ITGB3, DKC1, ATF3, GAL3ST1, DDAH1, CLGN, SNX10, MTHFD2, MAPKAPK2, KIF3B, ACADM, AZGP1, PPP1R15A, BBOX1, MYB, C3, PCGF5, PTCH1, GOT1, ELL, MT1E, WDR43, PICK1, PTGER2, ACAA1, VDAC1, MLPH, UGCG, ALOX12B, ANKH, TRIB3, TFF3, BID, COL2A1, PKP1, ABCC3, FMO3, AIFM1, ST8SIA4, CRAT, RNMT, ICAM2, TJP1, EFHD1, TFAP2C, SLC5A5, POLR2F, SMAD7, PTGFR, C1R, NHLH2, CTPS1, ENDOD1, ELOVL6, HAX1, ART3, NRAP, CD3D, HNRNPD, ILF2, NDUFS3, FCGR2B, COPB2, FURIN, BIRC3, ACLY, WHR1, DAPP1, FDXR, ANLN, TRA2B, MKRN1, TRAF4, SMC1A, MRPL15, SSPN, NEFH, ATP6V1F, GRB2, RXRA, DLL1, ATG4A, CYP1A1, TRIAP1, CASP4, CDR2, PLSCR1, DHRS2, CSF3R, ID2, BCAM, LY86, LONP2, CCL20, TEKT2, ANO1, KCNMB1, PITPNB, MYO1E, IL9, ZFP36, ABCD1, PINK1, INPP4B, ESRRA, SLC2A3, ECH1, PRPS1, DRAM1, GNAI1, COQ5, TYMS, ECI1, PEX16, ABCA3, RAD17, HNF4A, CEBPB, CSRP3, CRABP2, POLR2H, LMO2, PVR, FOXC1, TXNIP, SYNJ1, SGCB, SLC12A3, KIF22, CASP9, NUCLEOLIN, TNFRSF1B, VCAM1, ABCA1, SET, TLR3, BMP2, TGFB1, TLK1, APPBP2, PLAUR, RABEPK, VEGFA, C3AR1, LPAR6, COPS5, CSNK1E, MAPK11, SMURF1, TOP2A, G0S2, ABCG2, ACP2, NOLC1, SMC4, DLD, XPOT, GPC3, BCL2A1, GABARAPL1, GPX3, CD14, FBN1, SCAF4, IL12A, KLF7, AGGF1, STRBP, SLC3A2, TMT1B, CTH, CSRP2, CFH, HYAL2, A2M, ENO3, ACSL4, CRISP2, CYB5R3, ADAMTS5, HMGB2, KCNJ2, ITGA2, PSMB8, TPX2, EIF2S3, DPP4, RGS16, CDKN1B, MYC, RBCK1, SOCS5, RBM4, HNF1A, PTGES3, PPP2CB, CDC34, MMP2, FDFT1, DPYSL4, DNAJA4, CA2, NHP2, KRT13, BANF1, OLR1, TALDO1, ORC2, PCSK1N, CHST2, CDH6, IFIT3, NRCAM, ATP6V1E1, MAPRE3, DEK, GATA1, CITED2, JUNB, STC2, KIF13B, NUDT9, GADD45B, ITPR2, IRF6, NDUFA3, ARPC5L, CCT7, AMACR, UBE2S, FYN, CXCL2, PPP2R2C, PNRC1, PDZK1IP1, ITGA7, IRS1, AKR1C2, CMKLR1, ARFIP2, WLS, LAMA2, RAB9A, CD7, PSMC3IP, GLRX, GALK1, CKS1B, ISG20, NUP98, BCL2, VDR, KRT19, CDC7, LGALS1, SLC2A5, SOD2, MYH10, FLT4, SHROOM2

Column: ai_etal_supplementaltables_v10_bbaf093.xlsx-Supplemental_Table_B-Unnamed_14
Genes (401): CD48, IL7, FGD4, DHCR7, HMGCR, PFKM, DEPTOR, AUH, YTHDC1, IL17RB, DKK1, SOCS1, COIL, YKT6, PSME1, NAPG, ERCC2, NELFB, PDHA1, RAD54L, PRM2, IRS1, ALCAM, RYR2, IFNAR1, IGF2R, BATF, ROCK1, EPHA5, LTB, ABCF2, MMP11, CNTFR, CRTAM, CYP27A1, PTGR1, TULP2, SDHD, NCOR2, PRNP, GNMT, DDIT3, GATA3, GADD45B, FSTL1, STX16, CDK6, DDB1, MAD2L1, NDUFAB1, BUB1, EREG, ERCC1, FKBP2, CDH6, KDM3A, EPHB3, VTN, ACKR5, RELN, HSPA5, ATP6V0A4, PTK2B, RRAGD, MSX1, PPBP, TPM2, MLYCD, ALG1, C8B, PPIB, SERPING1, ATP1A3, SMC3, CAPN5, CCL2, SAMD9L, SNRPB2, MRPL9, VCAN, CMPK2, CTSS, ARPC2, TNC, POLD1, TGFA, CX3CL1, TTK, PPP1R8, GNAI3, ERCC4, ACTL7B, DAB2, VWA5A, LEF1, SUCLA2, CXCL11, POLA2, STC2, STARD4, EIF2S2, RPLP0, CCT2, TPD52, APOE, GPRC5B, E2F4, MAOA, PPP4R2, MPP2, NR4A2, VCL, CDKN1B, BTG1, FAM120A, CLN6, BHLHE40, FBLN1, FCN1, PPM1B, TNFRSF12A, HTATIP2, ACSS1, BCL2L11, SLC37A4, TFPI, SMOX, TLE3, TRO, MMP16, YPEL1, COX17, IDI1, SPRY4, CDK5R1, PSENEN, ABCA6, SERPINE1, PFKL, COL5A2, BCL2L1, SPTBN2, DHX16, TSPO, CACNA1B, NOTCH4, ITGAE, MRPL3, ITPK1, IDH2, ALDH3A2, IDH3A, ADRM1, SKIL, PIK3R3, NFIL3, MAPK14, STC1, BTG2, IP6K2, XAF1, ARPC3, UNG, IFRD1, ABCC1, FOXC1, HLA-DMB, SOX9, GAPVD1, STK38L, ONECUT1, KLF6, HPN, ESRP2, RXRA, CPN1, MYBL2, NME1, BGN, SOAT2, MAFF, CKS1B, B3GALT6, ABI1, SERPINC1, FDXR, MT2A, ABCE1, NOLC1, BTG3, SPDEF, MX1, IL36R, NR0B2, ACP1, EPHX1, FBLN5, ADD2, PRDX3, PLA2G4A, CCR5, RNF123, RASGRP1, FARP1, CDC42EP4, CYB5A, TCOF1, TRIP10, C2, E2F5, OLR1, CLCN3, ATP2B1, ADIPOR2, PPIF, F3, PSAT1, TRIM33, CSF2, IGFBP1, IGFBP3, CFL1, CENPF, CDK5RAP2, TSPYL2, ADCY9, PDK4, NFYB, ATXN1, COL4A1, ASNS, TIAM1, SEC24D, FOS, CHST3, DUSP2, HPRT1, CAV2, LAMP2, P2RX4, SMC4, UGP2, RAC1, STAB1, SNCG, COXFA4, PTGIR, IL1A, PROP1, POR, CRAT, CCND3, TNFRSF1A, SFN, POLE3, RPN1, GALM, NNMT, PLEC, CHUK, SLAMF7, RXRB, PDE4B, HUS1, ATF5, PLAUR, IL1B, HMGCS2, PVR, MKNK2, SNRPD3, PDAP1, SYT12, GCH1, ANGPTL4, LAP3, SLC1A4, MYL6B, TAF10, CCNF, SPOP, HSPB8, TSC22D1, CAT, GRPEL1, HMOX1, FGF22, MDH1, FKBP1A, BCL3, GADD45A, GPX3, CDC27, DYRK1A, NKX2-2, CD36, CYP2J2, RIT1, ELF1, KCNK5, IL6ST, SELE, MID1IP1, PAIP1, CDK1, PLAT, PDPN, TFPI2, UXT, ADH7, LCP1, B3GAT3, ERBB2, PIAS2, OSBP2, CALM3, SC5D, SLC16A1, CXCR4, KCNK15, ITGB1, PTGIS, PSMC6, RORA, LDHA, CD83, COL3A1, SLC2A4, SCP2, DHFR, MARCKS, TFF1, ECHS1, NAP1L2, SQSTM1, CXCL16, BIRC3, NUP107, DNTTIP2, FKBP4, EIF4G2, ABCA1, LYPD3, CD34, CNBP, SLC1A2, RBCK1, NOS1, COL4A2, AKT3, ADA, FABP5, LGALS3BP, HES1, FZD5, CHKA, TNFAIP3, ECH1, SLC31A1, PLK4, POLB, APBB1, HIF1A, TKT, CADM3, B2M, HACL1, SSR1, RPS5, ATG4B, ADAMDEC1, F10, PYGL, NFKBIA, DRC1, IL15, SIRT2, PPARD, SHMT2, HMGA1, SGCG, SCG2, AURKA, SLC6A8, TAF12, FOXA2, CDK4, AMH, STAT5A, GAA, MCM4, TCP1, SCD, NDUFA6, GAPDHS, CTCF, PTGER4, FUS, ACOX1, BMP2, FN3K

Column: ai_etal_supplementaltables_v10_bbaf093.xlsx-Supplemental_Table_B-Unnamed_15
Genes (404): NTNG1, JUN, TNFRSF12A, OCEL1, SUV39H1, ODC1, PRKDC, SERPINE1, AOX1, STAM, IGFBP1, KIF11, IFNAR2, IGFBP4, TAP1, CPA2, FES, ASNS, DPYD, LDHA, HAO2, CENPE, TCF7L2, GFPT2, PROK2, S100A11, GNAO1, FDXR, CROT, POMC, AQP3, ABCB8, BSG, NLGN2, CXCL14, CCL20, RET, BUB1, HRG, XDH, PEX11A, CKS2, EREG, PLIN2, SLC12A4, TNFSF9, SLC4A4, GSTM4, CCK, NME3, GINS2, HBEGF, MCCC1, PLEKHG2, MAOA, SRSF1, CEBPD, AKAP12, C2, HTRA2, ICAM1, XRCC6, BMP2K, SUCLG1, C1QC, ARHGEF3, RSAD2, CDKN1B, ALDH9A1, MARK2, SERPINB5, G0S2, SDHA, BTG1, DEGS1, NUDT12, SNCB, IL13RA1, ETF1, B2M, CCL2, SLC31A2, MT2A, PLK1, CBX3, SELENBP1, COX8A, PSMD1, ACTR3, CD274, FABP1, TPD52L1, CASP1, EIF4A2, RTP4, EBP, MAP6, GSTO1, MTNR1A, STAT5A, MRPS31, UBQLN1, RARA, IRF2, CIITA, GNAI3, TNFRSF11B, ACTN1, CFH, HNRNPR, MSR1, GYPC, PCSK1N, ITGB7, MYH4, CLCN2, CDKN2C, GPC4, NEDD4, IMMT, NTF3, KCNQ2, VAV3, TPBG, ARFGAP3, ICOSLG, UBE2T, ME1, RFC3, CXCR4, CNTN1, THBS1, CCNG1, EIF3J, KLF1, ATRX, CCNB2, CTPS1, TRAT1, ERH, FBXW11, STOM, BAK1, PRKG2, FRK, NEDD4L, NDUFB5, TGFB2, B4GALT1, EEF2, RHOH, TNFAIP3, GNPAT, SORD, SLC25A23, CBL, INHBA, CYP1A1, SPHK1, CISH, MAFF, WDR37, JUP, GPI, APP, IL18R1, ABLIM1, TALDO1, SYNCRIP, HTRA1, CD48, ZMIZ1, STX7, ADAR, ERAP2, GYPB, CKM, CCDC88A, IDH1, TIMP1, SKIL, RHOT1, CTLA4, SRP14, NDUFA8, MYC, IFITM3, ANKZF1, LTA4H, PCSK4, TAX1BP3, FAH, NOS2, NXT1, SRD5A3, SNAI2, TARDBP, RACGAP1, AHR, TNNT3, PPFIA4, HSP90AA1, TGFBR2, KMT2D, GBP4, CASP8, TLR2, INHBB, USP18, CELSR1, PROC, SELP, CLDN14, ESR1, ATP2C1, MYOF, C1R, GRB2, EGF, GP1BA, CA4, LDLRAP1, RBP4, SPOCK2, CDCA3, ACSL4, PEX14, DECR1, CYP46A1, COX7B, SULT1A1, GYPA, CA12, HSD17B7, LYPD3, EMP3, PDGFA, PHLDB1, SRPX, TROAP, KLF10, STIP1, ZWINT, G6PD, ZPBP, ABL1, SLC25A13, VCL, OSMR, ACSL3, GMFB, TCF7, FMOD, CCND1, BDKRB2, PSMD14, VEGFC, BTG2, DAAM1, GOT1, ARHGEF7, THBD, VAMP3, QSOX1, SERPINH1, IGSF1, CALB2, ENPEP, MIF, GUK1, XK, TFPI2, CTSH, SLC1A4, PLG, IL4, SLC25A28, ADM, PDIA5, UGT2B17, LIFR, RPA2, ITGA2, INHA, DHCR24, DOCK2, BAX, NDUFB7, CASP3, PCNA, GSPT1, FIS1, ANXA4, PANX1, CASP7, RAD51, SLC39A8, CCR7, KRT15, ETS2, SORBS3, MYH9, CDC25B, IL18, STAT2, PTPRC, SMAD3, ADAM9, ADORA2B, GFPT1, HSP90B1, ACOX2, EXOC2, SOD1, IER3, HBZ, CDC5L, GBE1, SLCO2A1, GLUD1, TNNT2, ATP6V1B1, IL23A, IRF9, IL1R2, XBP1, CDH4, TUBB, EHHADH, VEGFA, CCND3, BRDT, SAC3D1, RHOB, HSPA5, DNAJC3, MPZL2, KATNA1, COL6A2, MAST2, POLD4, NME1, STX3, PPAT, F3, SLC25A12, SEC11A, PLAT, RDH11, CCNE1, ADD3, OPRK1, ETFB, NINJ1, TIPARP, NPM1, NR4A1, SLC19A2, ALOX15B, PRKAB1, SHH, EIF5A, COPB1, SDC1, HCLS1, BCL3, LRPPRC, NIN, MPO, IL2RB, CASP6, ACSL1, MOV10, NOTCH2, PAFAH1B1, CHRNA1, VPS37D, SLC7A5, UBR7, CTNS, HMMR, MRAS, ATP2B4, SHMT2, IFNGR2, CD9, SLC23A1, SMC1A, IFI44L, THSD4, DEPDC1, KLF7, TJP3, AHCY, CSF1, PRKCB, ARHGEF11, ST6GALNAC2, MCM5, CD2AP, TP53INP1, NGB, CELF2, FLNA

Column: ai_etal_supplementaltables_v10_bbaf093.xlsx-Supplemental_Table_B-Unnamed_16
Genes (402): LGMN, EHHADH, PTTG1, VAMP8, F13B, PDE6B, ALDH3A2, ACTR3, DDT, IL15RA, TOPBP1, TTK, IL10RB, HUS1, PPP1R15A, PHLDA1, TIMM10, SPARCL1, MSX1, NDRG2, POLD2, PSMC2, HMGCS1, HSPD1, ABCA3, LAYN, COG2, COX6A2, HGF, POR, TOP1, PMP22, ABHD2, STC2, RPA3, CCSER2, PGRMC1, UCK2, MEFV, POM121, MELK, ALDH2, TFPI2, SH3GL2, CCRL2, IL18RAP, PLIN2, SLC29A3, HSD17B4, S100A4, WIPF1, CD79B, PSEN2, F2R, RPA2, CALM1, AXIN1, IFNAR2, NME1, SYNGR2, TOP2A, MPP1, SYMPK, LCT, TCN2, ANGPTL4, TPD52, DMTN, ARHGAP4, KLF10, MCM5, BCL3, HERC3, RGS1, ALDH6A1, GZMK, ADCY6, GSPT1, IRF2, CLIP1, PSME2, HSD17B11, MDGA1, NAMPT, SPOCK1, CD40LG, EDN1, CD63, DHRS7, SERPING1, SLC7A5, BSG, PHKG1, NID2, GAPDH, RAPGEFL1, PPIF, GSTA3, ABCB1, GPX4, VEGFA, C9, YWHAZ, MSRB1, SPSB1, CASP6, EXOSC5, TIMP1, LDHC, PARP12, ALDH1A2, UBAC1, DST, RIBC2, F2, SULT1B1, TMEM97, CCT5, CPB2, RGS16, SDC2, SLC11A2, ITIH5, ACOX1, OVOL2, IL1A, MYLK, KIF4A, BCL10, ACVRL1, MAP3K1, ELL2, ST14, P2RY2, PAK1, ETFB, PPT2, FLNB, CXCL11, HAS1, PSMD14, CDH16, CXCL10, MSH2, PF4, CAPG, WNT7A, PPARD, ATF1, OPTN, SIDT2, LDB1, CCNG2, AKR1D1, PNPT1, GALC, POLH, FN1, CD9, AURKB, DTX1, PDHB, DAP3, TKTL1, BCKDHA, RAE1, RIOK3, MYH9, IL15, PDS5B, DPP4, ID1, PARP9, PTGFR, BRCA2, GLA, SLC38A1, HSPA9, AMBN, PSMB2, SMAD7, LXN, BRCA1, AKR1C3, ACTN2, FURIN, FASN, PCSK1, SCN9A, SOS1, DUSP2, FST, RSU1, TUBG1, HSPB8, PTGES, EIF4E, NQO2, BCL2L11, AMPD3, APC, RPS6KA3, NLRP3, SOD2, RPS2, YKT6, S100A10, MDH1, CD1D, SRSF10, UBE2E1, ISCA1, EPHX1, ARAP3, SGCD, ID2, FJX1, CYB5R1, GNPDA1, CFLAR, GLRX2, AVL9, SLC6A12, IL6, SLC67A1, S100A9, LIG1, PMS2, P4HA1, CD80, OASL, GRINA, CNN2, RBM5, DIO1, ACRV1, AQP3, NPC1, CCND1, ACSL1, GTF2A2, SPDEF, SQSTM1, CHAC1, DUSP4, NUSAP1, CEBPG, MYOF, CTNNB1, CHPF, DUSP1, CD44, GPD2, TLR2, STRN, RFC4, SPHK2, MBL2, F2RL2, CCDC106, SAMHD1, METAP1, NRTN, HRG, NEK2, ITGAL, IFITM3, SPINT2, CHMP1A, CNOT2, RACGAP1, LGALS3BP, TUBB2B, SMAD3, BMP1, PLCG1, CKS2, FDPS, SUCLG1, CYP26B1, MCM2, PIGR, PSME1, BCL2L10, RETSAT, SERTAD1, MET, TCF19, YWHAQ, IGFBP4, FGR, NAV2, RPS27L, ME1, PSEN1, GTF2H1, PEX1, MDH2, ALDH1L1, SOD1, PGK1, JUN, TMEM45A, TCEA1, DDX60, CYP4F2, CCND2, CCL19, GNB2, CYP4A22, PCNA, DOCK9, UQCRQ, RNASEH2A, ENG, NCOR2, RPS19, SLC7A2, MEIS2, TIMM50, ALAS1, EBP, FYN, LAMP2, IL16, CALD1, PDP1, IL2RG, SERPINA6, ANXA5, PALLD, HSP90AB1, STARD7, M6PR, KIF5A, SDC3, CASP3, UBE2L3, NRIP1, MYOM2, B4GALT1, THEM4, CAV1, IMPDH2, CITED2, POLR2E, DAPK2, AGFG1, TGFB1, LIF, SERP1, TAP1, MAPK9, MDK, HPRT1, DGUOK, SOCS3, DNAJC12, CSF3R, TPSAB1, SLC2A1, F3, ALDH18A1, ABCG8, RRP9, CSNK2B, PKD2, PIM3, RAD9A, RAPGEF6, AKAP12, ALDOA, SELL, ADRA2C, SPP1, PEBP1, CAV3, OLR1, DHPS, HRAS, FBXW7, RYR1, MTCH2, SNAI2, CDKN1A, CHST6, TFF3, CA2, NEUROD1, BAIAP2, CAMKK2, HRH1, ETV4, IFITM2, CASQ1, CCNB2, GREM1, RFC2, USP14, SAC3D1, COL1A2, CXCL9

Column: ai_etal_supplementaltables_v10_bbaf093.xlsx-Supplemental_Table_B-Unnamed_17
Genes (402): SIT1, BCKDHB, DCK, PSPH, MKI67, ARFIP1, PTGS2, KIF23, CNTFR, IRF1, SVIL, PPA1, CREG1, STC2, PFKFB3, GZMB, PCSK9, SGCG, EIF4H, ATF6, RIOK3, PREP, TOP1, ASCL1, TXNIP, HTRA1, NFIL3, TAF9, JMJD6, PTCH1, AP4B1, DBP, CYC1, NAP1L1, VHL, NCOA7, LTF, GSR, POLA2, STAU1, KCNH2, NSDHL, CSF2RB, SAP30, EMP1, HSD17B7, CAPG, SP110, DCN, MXD1, GFI1, EZH1, FAP, NDUFS3, SSPN, PLA2G4A, TFF2, RHAG, HMOX1, HOXB1, DCBLD2, ACE, LGMN, WAS, COL2A1, CD69, RAB3GAP1, RND3, MPG, BCKDHA, CCND3, SCN1B, PARN, GPX4, P4HA1, PSIP1, CTSD, P2RY2, TAOK2, DLAT, IL2RA, FH, MED24, ZNF639, LIG3, KLKB1, AREG, RHD, E2F1, LOX, ELK4, THBD, SHMT1, AGO2, CAPZB, PYCR1, KEL, FABP6, IDE, RFC5, RHOA, HSPA2, PSMD3, NIPBL, SLC22A5, ITGAV, PIN1, ICAM5, ECH1, HDAC3, HK2, STAT3, RPS6KA3, ALDH9A1, PKM, SCARB1, GTF3C5, GAB2, AGER, SNAPC5, MAPK8IP2, HDAC1, IER3, PLAUR, PECR, TLR7, PLEK, HMMR, NDUFA7, CDKN2A, LDHC, KLF9, NOP16, SDHA, IQGAP2, LSP1, PHF3, TOB1, RPS6KA1, CST7, HUWE1, PRDX3, OLFML3, FADS1, KPTN, SPATA6, LTA4H, SCUBE2, CDC42EP2, TNFRSF12A, RAB5A, P2RY14, FFAR2, CLU, POLR2G, BRCA2, IDH1, PGM2, MADD, CD36, BAK1, G0S2, PPP1R3C, SERINC1, CUL3, DNAJC1, BCAN, IL10, NDUFB6, HMGB3, GRK5, PARD6G, SLC25A5, DBT, APLP1, PLAU, SLC25A37, FZD1, SPMAP2, CDC20, HIF1A, ICAM4, CDKN1A, ANG, ALDH2, TEAD4, FAS, HDGF, AK4, RANBP9, TP53, LSM4, RGS4, CD207, HNRNPD, PML, EDAR, SIK1, AQP7, DDB2, VAV2, TOM1L1, PRDX2, AGL, RAB31, TST, DNAJC15, EIF1AX, NXF1, IL15, ACO2, BCL2L1, CUL1, CYB5A, UBE2N, AMACR, KIF20A, DNAJA1, CCR8, IL1B, SLC25A19, HSPA13, CALCB, COL1A2, HSD17B2, EFS, CARTPT, UMPS, TLR2, TNNI1, SSBP1, ACADVL, PYGB, USO1, IL33, NCAPH, PRIM2, MMP1, IPCEF1, USP12, PGLS, PTPRE, UCP2, MATN3, LIPA, PPP2R5B, CTSS, PLSCR1, P2RY1, SMARCC1, TRIM21, SLC37A4, UTP20, PKLR, CHRM4, RGS11, CAP1, ACOX3, BATF, MINPP1, ANXA4, DLD, ARHGAP10, KPNB1, ISOC1, UNC5C, SCGN, NASP, CASP7, ITGB4, EXOSC2, F2RL1, PRDX1, ATP2B1, GLRX, ALAS1, CTH, DST, CCNA1, EXOSC5, CASP6, ARL3, HSPE1, RBP1, TMEM50A, HPRT1, NOTCH3, NDUFB4, CTSE, PPP4C, APOA4, HOMER1, ABCB11, NCR1, ELOVL5, BAG1, WFS1, NAA38, PKP2, ZBTB16, IL6, OSTC, TNFRSF1B, CXCR6, GLS, DYRK2, UQCRC1, PPARD, NDUFV3, DHRS3, GCH1, FGD6, LMO2, HSD17B11, BYSL, CLDN7, DMPK, COL9A1, LIF, DSCC1, GBP2, AAAS, S100A12, ACTR2, MYH1, APOE, CYFIP2, RTN3, AGRN, SASS6, GSS, ADM, MYOZ1, ETV1, ALMS1, LIMA1, NGLY1, MMP2, PCDH7, CACNG1, MEIS1, LITAF, CLTC, GPR132, TSPAN4, EXOSC9, DDIT4, PARP12, EFEMP2, SYK, NR4A3, ACTC1, CACNA2D2, B2M, GRID2, RICTOR, OGFR, SRF, SLC28A2, RIPK2, SLN, NFKBIB, GCLC, DCXR, NUFIP1, MMP3, GLIPR1, RAF1, ALDOC, BMPR1B, PTPN1, SMAD5, SYNGR1, PRPF31, IL4I1, F2R, SNRPA, NFKB2, PACRG, AGR2, NNT, COL5A1, CSF1, PEX11G, SFRP4, CA2, MT2A, NRIP1, EREG, MAPKAPK3, MMS22L, STMN1, LDHA, MAPK10, ACTN1, ADD1, YRDC, PDK3, GYS2, BET1, PODXL, ACSL6

Column: ai_etal_supplementaltables_v10_bbaf093.xlsx-Supplemental_Table_B-Unnamed_18
Genes (405): TM7SF3, CDC27, OPHN1, NRP2, SMARCC1, PIK3CD, SLC25A4, HAX1, NOLC1, ACADL, FABP2, PDHA2, RNF19B, IL15, FLNA, IL6ST, DMP1, ABCD2, BTC, CDKN1C, CD151, POLR3C, DAPP1, CCNE1, SERPINB2, TJP1, NGF, CALCRL, CCNG2, TKTL1, PSMC4, ISG15, TNNC2, CLDN18, ACSL5, GADD45A, TGFBRAP1, NDUFS7, NF1, MMP9, TNFSF10, GCH1, HK1, ZNF112, IL7R, SCN1B, SDC1, RIPK2, EIF2AK3, ZNF185, SQSTM1, CLU, CBR3, PPOX, GAS1, PABPC1, TRIO, ATP6V0A1, IFI27, OXA1L, ZNF292, RPL14, AP1G1, CSE1L, DGAT1, PDLIM3, MAP1B, XPO1, CDK7, B3GALT6, MCL1, DKK1, IL1B, MGMT, PTPRD, INSIG1, ETS1, HBQ1, MRPS15, COX15, ATXN2, RFC3, IFNGR2, EGLN3, FZD2, IGFBP1, POLE, TANK, CLTA, PTPRM, CCRL2, TGFB3, CSTF3, TARBP2, ING3, ALDOA, CDC45, AEBP1, SLC29A1, CCL7, PML, POLR2I, RHBDF2, TCAP, LGALS7, CENPA, UBE2D3, CDK4, YPEL5, CMPK1, B3GAT1, TP63, PNRC1, MYH8, IDH1, SLC16A6, CDC6, JUN, PPP1R3C, DYNLL2, KPNA2, BMP2, KCNE2, ELOVL5, SOD2, GC, SPRED2, MRPL40, TRAFD1, IRF8, EBI3, NME1, NPY1R, FGF6, RRAGD, PRPS2, AK3, ABAT, PLAUR, ACHE, RAP1GAP, CMPK2, FTCD, APLNR, GHITM, ARG1, SCAMP1, DCXR, SYNPO, TIMP3, MAFB, CASP1, PCM1, FBXO6, MUC1, CXCL3, ANP32E, PSMD13, IFI35, TG, VDR, MERTK, GAA, ARID4B, IER5, BCL2L11, PRSS23, TAP1, CSF2, CDKN1B, CD79A, MYO1E, CCND3, HLA-DOB, DUT, ISG20L2, STAM2, EIF2S2, P4HA2, SNAP91, FASTKD4, STAT4, ABCC4, NASP, UBE2J1, BCAR3, CCR2, SIRPA, XBP1, SCHIP1, HPN, JAK2, OPA1, INHBE, CYC1, FAM162A, CDC25B, FMO1, PRDX4, ZEB1, ETS2, HSD17B4, DMD, HMGCS1, KRT1, DEK, COX5B, NDUFB2, MLLT11, PERP, BTG2, PTK2, D2HGDH, GNAI2, RRM1, ARL8A, JAG1, LAMA2, CP, DTX4, HRAS, VDAC2, LEF1, ARHGAP27, ATP1A1, SLC7A1, TNC, WFS1, PTPN6, HLA-E, SDC4, HSPA8, NOTCH1, TNFAIP6, CDKN2A, SMC3, SRD5A1, RASGRP1, KLF4, NCOA4, ANKRD2, ARHGEF2, CDK8, SFN, CAMK4, UGDH, SLC7A5, CMTR1, FDFT1, CTNNB1, SLC6A12, FSTL3, VDAC3, TP53, ADD3, TACR1, DECR1, NDUFS2, NT5C, FHL2, DDIT3, GPR83, STIL, TNFAIP2, TIPIN, STEAP4, CXCL11, MXD1, GPR87, IFI44, CTSS, ADAM12, CDKN3, BATF2, C1R, NFYA, TYR, DDIT4, HLA-DOA, FLNB, TMEM8B, DCLRE1B, HGFAC, EPOR, KIFAP3, PEX5, MGST3, HTR5A, UNG, SMAD3, OXT, CD81, EIF2S1, STAT2, ODC1, HMGCS2, RPL39, BCL2, TK2, LYN, FRK, PMPCA, LIPE, TIMP1, PLA2G2A, DHCR7, PGR, PEA15, LOXL1, EPHX2, GP2, OAT, PDCD1LG2, CDC20, SCGB1A1, IMP4, MXD4, COX6A1, IGFBP4, LGALS1, SLC27A2, RCL1, LEAP2, MOCS2, CCND2, HOXD11, FKBP5, HK2, CALCR, NFKBIA, EVI5, IDI1, GCA, CHGA, TOMM22, CCT6B, GALE, MCM6, LGMN, ASF1A, FBP1, F2RL2, TRIM58, ADAM15, CASP5, MAFF, SLC30A5, PPP1R15A, DNAJA1, CAT, SLC2A1, CD40LG, IGFBP5, RNF144B, BGN, SLC6A14, CPB1, GZMB, VEZF1, ERCC8, OLFM1, MGST1, GBP6, TPM2, GBP4, MSC, TYK2, FLT3LG, KIF2A, BUB3, IRAK2, HADH, CRAT, PSMG1, NEFH, IFITM2, QDPR, STK25, CD86, DGKH, KIF4A, NR6A1, SLC10A3, COX5A, SPCS3, CD55, RCE1, AKT2, CALB2, HIRA, SAP30, DOCK4, CTSV, GOT2, GATA3, CKB, MGLL, FSCN1, NLGN3, FBN1, IL6, PROZ, MEP1A, CDH11, REEP6

Column: ai_etal_supplementaltables_v10_bbaf093.xlsx-Supplemental_Table_D-Unnamed_3
Genes (267): ALDH1L1, CCL11, ESPL1, SOD2, PLK1, KIF15, KLF4, FOSB, SRPX, CDO1, EPB42, MET, GYS2, RPS3, ALDOC, OXTR, ARFGEF1, SLC25A3, CDKN1C, PIGR, CXCL10, CSRP1, GYPC, MMP13, PDK4, VPS37D, ABCD2, RPL9, ALDH1A2, SLC16A7, GPD1, SOX10, ACTA2, ASF1B, BMP2, BIRC5, HSD17B2, CLDN19, CXCL2, CENPE, SLC7A5, AOC3, TOP2A, BDH2, F3, CLU, EGR3, KIF11, CNTFR, CCNA2, PRB3, DEPDC1, CDC6, MPPED2, CFL1, MCM2, TNFRSF12A, KCNIP2, INHBA, TAL1, LEP, LEFTY2, ANXA1, MAOA, PENK, CAPN9, IFITM3, CCNF, TRIM29, XBP1, ALAS2, KLK10, LUM, ICAM4, CCL24, SLC2A4, HMMR, CDC45, DLC1, PCK1, CDKN2A, SELP, TMPRSS6, DBI, ATOH8, RBP4, AKR1C2, LPL, ALDH3A1, IGFBP6, RPL34, ABCB1, HLA-DRA, EEF1B2, AQP7, CALB2, CES1, COX7C, DMTN, GPC3, ATP1A1, RRM2, KCNK15, ENO1, ADAMDEC1, OLR1, TACR1, IFITM2, PFKFB1, PTX3, CASQ2, TNNT3, PLK4, TPX2, CIDEA, FEN1, PLAGL1, ZFP36, KLK3, MTHFD2, SYT13, TSPAN8, RRAD, UQCRB, RAD51, IL33, SGCG, A2M, ATF3, PPIA, CAV1, ANXA2, MMP11, MMP9, TFPI, TNNI3, EIF4A2, ITGA7, VLDLR, CAV2, NDC80, TFF1, MARCO, FGF2, FXYD1, ZNF707, CA4, TDO2, HNRNPA2B1, LIFR, LEF1, ADIPOQ, CANX, COL17A1, PIGQ, TYMS, RPL6, PYGM, TIMP2, REV3L, TP63, AKAP12, C3, TXNIP, C1R, ABCA6, NEK2, NPM1, DIO1, ANXA5, F10, PPARG, CADM3, ELOVL3, ACAA2, ALDH6A1, HSPB2, POLD1, CDC20, ANGPTL4, VIP, RHOA, MYL9, ETFB, KRT15, OVOL2, SH3BGRL2, ALDH1A1, AURKA, TNNT1, NDRG2, HPN, ACADL, DES, EEF2, YWHAE, ZBTB16, PTGS2, RET, FOS, FLNC, KIF2C, SULT2B1, TGFBR3, RPS12, DTX1, P2RY14, ABCA9, MMP1, KIF20A, GNAI1, ZWINT, BMPR1B, ORC6, CLDN8, GNAS, SCGN, E2F2, IRS2, SERPING1, SLC2A1, TMEM100, COMP, MRAP, B2M, PABPC1, IGF1, CXCL13, ITIH5, ALDOA, SERPINB5, ADH4, KLK8, RXRG, CDC25A, IGFBP4, MKI67, NAT1, CDK1, MAOB, CXCL9, CD74, LGALS1, CXCL11, EGFR, IL6, COL11A1, ABCA8, GPX4, PTGFR, HSD17B6, SQLE, MYBL2, MGST1, NCAPH, KRT13, RELN, UBE2C, TF, BUB1, MAML2, CD81, ALB, NUSAP1, CENPA, TK2, COX4I1

Column: ai_etal_supplementaltables_v10_bbaf093.xlsx-Supplemental_Table_D-Unnamed_4
Genes (56): MYL12A, MMP11, NFIB, SGCG, MKI67, CD36, ELANE, PLA2G2A, CCL13, MAD2L1, SDF2L1, OLR1, AOX1, TTK, STAT5A, LHX2, PPP2R1B, SERPINA6, NUSAP1, MAOA, HMGCS2, PTX3, SERPING1, CNTFR, CDO1, TRIB3, TAT, PLK1, ABCD2, E2F1, FTL, BIK, ACADVL, TNFRSF9, KLK2, KIF4A, GPX3, MDH1, NPR2, HLA-B, CLEC5A, CD63, RPL22, PCOLCE2, CCNB2, CNIH2, SKP1, PKP1, DLGAP5, GPX2, TGFBR3, KPNA2, BIRC5, TOP2A, STIL, SLC7A11

Column: ai_etal_supplementaltables_v10_bbaf093.xlsx-Supplemental_Table_H-Unnamed_3
Genes (265): MCM4, LAMA2, ORC6, CFD, KLK2, ETV5, RUNX1, FBLN1, DOCK9, PRMT3, FXYD1, TTR, CDKN2C, P4HA2, CDC42EP1, CA2, PDZK1IP1, PCSK1N, BAX, IL4I1, TFDP1, SAC3D1, PDK4, MTRR, IGSF1, ELL2, DTX4, CRABP2, NPTX2, SPTBN2, LIFR, ENPP1, FCGR1A, ME1, ACTN2, MMP11, HSP90B1, CCND1, CDA, TEKT2, CTSC, EPB41L2, KLK3, SLC1A5, SCG3, DIO1, TK1, SH3GL2, DCN, KCNMB2, DES, ALDH2, IL7R, SFN, TOP2A, TIMP1, STX7, ITGA2, ABCA6, ACADSB, ATF3, TDO2, RELN, EFEMP1, APOD, RPS6KA5, TPSAB1, RRM2, CD55, GLDC, LAYN, RYR1, GJB3, HLA-G, CIDEA, CPT1A, ETV4, SDC4, TFF3, CNTFR, DPP4, NFKBIA, FLNA, ABCC4, G0S2, CDC25A, IFI30, BCL2L11, LAMP3, SRSF3, PLA2G2A, F10, AVPR1A, IL6, SPC24, TMPRSS6, PTGFR, KNTC1, CD36, SDHD, FOS, PHLDA3, HEY2, CRABP1, C1S, RAP1GAP, TRA2B, TGFA, JUN, SYT12, CDH3, MYO1E, MAP3K6, KLK11, ECM1, TRIM26, CCL13, NMU, MRAP, AKR1C2, CA4, CSF2, TIAM1, TNNT3, CALR, DDB2, ABCC3, ALDH1L1, TNP1, CLDN16, RXRG, TSPAN8, FN1, SMAD5, PC, IRF5, ENDOD1, FGF13, ATP6V1B1, HMGCR, CTSH, NCAM1, NRCAM, PTGDS, NOD1, TMT1B, ACKR5, MPPED2, SULT2B1, MAFB, SOD3, CDC45, NEK2, LPL, CDC20, SDC1, SLC30A3, ABCC8, CFI, PDLIM3, ASF1B, CDKN2A, B4GALNT2, DRC1, ISCA1, CTH, TPD52L1, SELENBP1, SERPINA5, PFKFB1, UBE2C, CLDN9, KIT, ACAA2, FGL2, LY6E, IRS1, SLIT1, FTCD, AGER, HRH1, PAPSS2, GLRX, IGFBP6, PCOLCE2, SORBS2, EGR3, SCG5, TNFRSF12A, SDC2, SLC7A5, LGALS3, CARTPT, ALOX15B, KLK10, DUT, BMP2, BUB1, IFRD1, AK1, HMOX1, KCNJ2, ICAM4, EPHB3, LAMB3, EGR2, KRT17, TYMS, OMD, HSD11B2, REV3L, MCM6, SLC4A4, PYGM, HMGCS2, DDX25, TRIM58, BCL2, DUSP5, DEK, ST8SIA4, GABARAPL1, LOXL2, ACADL, GPC3, B3GNT3, KDELR3, HBB, TNFRSF11B, CCNG1, MYC, PPP1R15A, MEIS1, SCN1B, CDKN2B, ITGA7, ALDH1A3, KLK7, ABCA9, MAOB, CD302, ICAM1, CAB39L, APOE, MELK, LDLR, E2F1, VLDLR, TPX2, TFCP2L1, HYOU1, IPCEF1, GFPT2, SERPINA1, FOSB, RYR2, KIF23, CDSN, MATN2, MDK, EBI3, BHLHE40, CCL20, NR4A1, FMO1

Column: ai_etal_supplementaltables_v10_bbaf093.xlsx-Supplemental_Table_I-Supplemental_Table_I_326_thyroid_tumor_normal_thyroid_transition_perturbed_core_genes
Genes (326): IFI30, TRIM26, CAB39L, ICAM4, CDKN2A, PPP1R15A, CRABP1, PROS1, CCNA2, TSPAN8, GPC3, LAMA2, GAS1, ALDH2, TGFB1, IRF5, GLRX, EXOSC5, CTSC, GFRA1, CDON, IGFBP6, DEK, HSPA5, ADIG, SERPINA5, SH3GL2, MCM4, HMGCR, TTR, AVPR1A, FCGR1A, MELK, ENDOD1, CA2, IL4I1, FGL2, SLC7A5, ELL2, LAYN, BCL2, CDC45, CCL13, PLAUR, TPX2, DUSP5, KCNMB2, TGFBR1, SCG5, MAP3K6, DIO1, ENPP1, AK1, KDELR3, CSF2, ALDH1A3, CTH, LOXL2, CCL20, MET, HEY2, KLK3, DDB2, SYNE1, ICAM1, C1S, FOS, SAC3D1, FN1, RXRG, ALDH1L1, MMP7, EGR2, NOLC1, OMD, CDC20, FTCD, SLC30A3, MATN2, BAX, VDAC3, MAOB, HYOU1, LGALS1, ME1, ST8SIA4, ABCA9, LPAR1, SFN, AQP3, NRCAM, NCAM1, SLC4A4, ALOX15B, RRM2, GJB3, HRH1, TNP1, KCNJ2, PNP, PHLDA3, UPP1, SOD3, PTGFR, EGR3, RGS16, LIFR, DOCK9, CKS2, EPB41L2, SORD, F2RL2, CA4, KLK2, KLK7, CCNG1, TMPRSS6, SLIT1, UBE2C, CRABP2, BMP2, LAMP3, ACTN2, CLDN16, CCL2, TFDP1, FABP4, NOD1, PC, NR4A1, CCND1, PDK4, SDC1, PLCL1, IRS1, ACAA2, TNFRSF11B, RETN, CPT1A, MDK, KRT17, MYO1E, B3GNT3, HMGCS2, SULT2B1, TNFRSF21, KLK11, NMU, KNTC1, CFD, PAPSS2, IGFBP3, VLDLR, ICAM5, CD36, SDC2, GLDC, ORC6, SDC4, DTX4, CDH3, PFKFB1, KIT, DES, TFPI, APOE, TOP2A, LGALS3, IGSF1, TPSAB1, HBB, ETV5, ETV4, ATP6V1B1, COL11A1, HSP90B1, TDO2, IL7R, SYT12, TNFRSF12A, TRA2B, ISCA1, HMOX1, ACADL, E2F1, ACADSB, KIF23, EFEMP1, ITGA7, MCM6, CDKN2B, SCD, FBLN1, FGF13, MAFB, KLK10, B4GALNT2, FOSB, LAMB3, TGFA, SMAD5, BCL2L11, CALR, SCN1B, NFKBIA, EBI3, TIMP1, PCOLCE2, SRSF3, RUNX1, TFCP2L1, CDC42EP1, ABCC4, MYC, ABCC3, G0S2, CFI, ADIPOQ, TMT1B, MEIS1, RPS6KA5, LDLR, SLC1A5, SELENBP1, P4HA2, TNNT3, PYGM, ZMAT3, SDHD, CDSN, ACKR5, RAP1GAP, DRC1, PLAU, TIAM1, NPTX2, FLNA, SRM, CNTFR, TEKT2, DDX25, DCN, NDC80, ECM1, RELN, IPCEF1, MFAP5, AKR1C2, TFF1, PCSK1N, ATF3, MMP11, F10, CD302, RYR1, APOD, SPTBN2, CIDEA, PTGDS, KLF6, LPL, MKI67, BHLHE40, CDKN2C, SORBS2, ABCA6, CDC25A, CLDN9, MTRR, DUT, ELOVL5, CTSH, TFF3, TFRC, SERPINA1, PDLIM3, MRAP, MVP, TK1, SPC24, GABARAPL1, HES6, ITGA2, MPPED2, ZBTB16, STX7, FMO1, PRMT3, CDKN1A, CHST2, ABCC8, CD55, CARTPT, CDH4, BIRC5, EPHB3, CDA, TTK, SLC19A2, AGER, RYR2, TYMS, HSD11B2, BUB1, IFRD1, IL6, TPD52L1, MUC1, ACADM, LY6E, REV3L, TRIM58, GFPT2, SCG3, HLA-G, CDH13, GNA14, PLA2G2A, JUN, FXYD1, LEFTY2, B3GAT1, ASF1B, PDZK1IP1, NEK2, DPP4
